Paper: PMC4769293
Source: Rummagene, which extracts columns of genes from supplementary tables. Genes are given as human symbols even where the study used another organism, and not in the table's order.

Column: pone.0149405.s009.xlsx-Blad1-Gene
Caption: exon 9 & 11, PDGFRa exon 12 & 18 by means of Sanger Sequencing (**S1 Table**)  Gene and exon information of conventional techniques.(XLSX)  Click here for additional data file
Genes (5): KRAS BRAF EGFR TP53 CTNNB1

Column: pone.0149405.s010.xlsx-testset-variants
Caption: of which 8 showed a clonal relation between the tumours (see S1 Fig and **S2 Table**)  NGS sample characteristics and sequencing results.Sequencing data of all samples described in this study are visualized in this table. Furthermore, tumour type and patient number is added to allow identification of multiple tumours from the same patient.(XLSX)  Click here for additional data file
Genes (43): GNAS APC PTEN KRAS PIK3CA BRAF PDGFRA MPL FGFR1 ABL1 ERBB4 CTNNB1 EZH2 ERBB2 FGFR3 HRAS HNF1A PTPN11 RET STK11 KIT ATM CDKN2A KDR JAK3 SMAD4 RB1 FGFR2 CDH1 EGFR GNA11 TP53 IDH1 SMO FBXW7 VHL GNAQ SMARCB1 NRAS MET NOTCH1 AKT1 ALK

Column: pone.0149405.s010.xlsx-validationset-variants
Genes (31): ABL1 SMARCB1 MPL GNAS KDR EGFR STK11 ERBB4 SMO PIK3CA APC MET RET ATM AKT1 SMAD4 PDGFRA FGFR1 FBXW7 CDKN2A CDH1 PTEN NRAS FLT3 CTNNB1 FGFR2 KIT PTPN11 TP53 BRAF KRAS
